Gene lists read by software from the paper's tables and supplementary files (Rummagene). Names were converted to human gene symbols, whatever the organism studied; row order is not kept.

Genes (1111): RIPOR2, MYL12A, PREX2, GJA4, PDE8A, PPIA, RPL34, MMP2, SEPTIN6, ARL4C, MDK, RPL41, MRPL18, EVL, NCOA3, PARP8, RPS25, KIF13A, S100A4, BAG3, FN1, PTPRC, AP1S2, BTG2, NAV2, TIAM1, SLC48A1, SLIT3, RAPGEF2, FBXO11, EPS15L1, CRIP2, PMP22, RGS10, GLUL, KCNN3, MYLK, MEIS1, PPP2R5C, S100A10, CPM, ANKRD17, TPT1, RGL3, SGK1, SORBS2, HIPK2, TBX2, ADGRL2, LCK, ITGA9, GJA5, APLNR, TIMP1, MARCHF5, MYL9, AOPEP, SOX5, MBP, IGFBP2, JDP2, LRMDA, RPL7A, TFPI, G0S2, FSCN1, LSP1, SYNPO2, DNAJB4, RILPL2, LMCD1, ZFAND2A, SAT1, FBLN2, ATP2A3, RPS6KA3, VGLL4, UBR2, CYTIP, CD52, CELF2, DNAJA4, FRMD3, FGFR1, LTC4S, CHST15, FNDC3B, SOS1, B4GALT1, MARCKS, ETS2, ITGA5, PML, IMMP2L, SYNPO, AFMID, ARRDC2, ZDHHC14, EVA1C, GNG2, RNASE1, RPL38, EEF1B2, TBC1D20, STARD13, CEP350, PTPRM, WAC, CCDC85B, ADCY3, S100A11, FUT8, SERPINB1, ADGRA2, PAWR, PAN3, KLRB1, XPR1, COL4A1, NUFIP2, ZBTB35, TSC22D1, ADAMTS4, LIFR, NFKB1, HEY1, PLXNA2, ASAP1, WSB1, NBEAL1, INSR, ANO2, DPYD, ICAM2, BTG1, CACNA1C, CD3D, VPS13B, EFNB1, CDC42EP3, DNM3, TCEAL9, ASS1, MBD5, CTNNB1, PDE3A, CDKN1A, PGF, IRAK3, KCNQ1, APOE, ANKRD33B, AXL, AHNAK, CYBA, PEAK1, ZFHX3, ZNF331, TUBA4A, SEPTIN4, RPL35, VEGFC, CALM2, HSPG2, FAF1, TIMP3, COL1A2, RPS7, RPS21, ZSWIM6, SPARC, RHOU, EZR, ABLIM1, SULF1, JAG2, DOCK1, BAZ2B, NETO2, GAS6, ATXN2, AREG, ANO1, TBX3, MT1M, CHST11, TSC22D2, NOSTRIN, ATP8B1, ITGB2, CD93, RPL9, PALD1, RPL18A, UACA, RBMS1, AR, PDE10A, RPS19, NHERF2, FTL, PUM1, RNF115, RPL31, CEACAM1, ZC3HAV1, DEPTOR, BCAS3, F2R, BRI3, ELMO1, STMN1, GPSM3, TCF21, AQP1, CERS6, PBX1, COL18A1, RPS6, TNFSF10, SIPA1L2, EPS8, RARRES2, HTRA1, CD248, RBMS3, TMEM94, IFITM3, NAV3, PRSS23, PRR16, PIP4K2A, TYROBP, RPL19, APOL6, HSPA12B, HES4, AGRN, COL21A1, ITGA1, TM6SF1, THBS1, CDH6, MYH11, TANC1, TCIM, PPP1R14B, KANSL1, SRGAP2, ANKS1B, RGS3, KCNE4, PXDN, TMEM51, ADGRL4, ARHGAP31, COXFA4L2, MYO1E, KLF4, YES1, SORBS1, INHBB, SELENBP1, CACNB2, ARHGAP10, RPL22, RAMP3, HMGB2, NR4A1, HSPA1B, TNFAIP3, RPS23, SERPINE2, ANKS1A, SBF2, RPS20, ANXA1, ATP1A1, BST2, GPR183, PARD3B, LGALS1, GEM, SUN1, EXT1, CCL2, PDE4D, HMBOX1, HLA-DPB1, SH3RF3, PBX4, SLA, ENPEP, GBP4, ANGPTL2, DUSP2, PTMS, RPL27A, CD37, SOST, PRKG1, NRP2, STK17B, RGCC, SYNE1, SRP14, ANGPT2, TP53I11, SPIDR, GPBP1, PLVAP, TNFAIP8, ABR, MYO10, IGF1R, C1orf115, DIAPH2, ACTB, RPLP1, TUBA1A, ZNF704, CCL5, LDLRAD4, ZNF366, F8, THSD7A, SH3BP5, SPTBN1, CSPG4, ATXN1, TAMALIN, RPS8, FHIT, YAP1, CITED2, RPS12, P4HA1, LITAF, MAP4, ADAMTS6, ADAMTS1, RPS4X, LTB, EEPD1, ST6GAL1, TIPE1, RPL13, ARB2A, SUSD6, KLF12, ITGA7, CTNNAL1, COL25A1, NCOA7, CALD1, CXCR4, ARHGEF12, COL6A2, LDB2, CD99, TBC1D15, CRIP1, NKTR, MAGI2, PDK4, TSPAN2, ZFP36L2, DUSP6, IL33R, ITGA8, NRGN, RPL35A, CCDC3, PLCE1, NXN, PDGFRB, PTH1R, SETD2, DIPK2B, PTPRG, SPRED2, TSPAN5, KCNE3, GAPDH, STK17A, NDEL1, GCH1, RPS4Y1, IL1RAPL1, ATP1B3, PI16, JAG1, WWOX, AJAP1, THY1, TCF7L2, UBR1, RPL10, NIBAN1, CPEB3, METRNL, FSTL1, GUCY1B1, KPNA2, HECW2, IGFBP4, WARS1, RASGRF2, GPHN, NT5DC2, AFF1, IRAG1, OCIAD2, VWF, VASN, RFX3, ARHGEF3, GALNT18, ABL2, HSPE1, TXN, LAMA4, SBNO2, CCL3, ARHGEF17, CCL4, MAF, SLC25A37, CD109, UCP2, SRGN, DYRK1A, GIMAP7, ERC1, CD3E, PTPN1, TCP1, CADPS2, TCF7L1, CD7, EFNA1, FLNB, TXNIP, RNASET2, PPP6R3, IL1R1, RNF38, SMTN, STK4, EFHD1, LIMCH1, KCTD12, TSPAN7, STK38L, BCAM, PLAT, JUN, RGL1, CHD9, FAT1, CD46, RPL5, TBL1XR1, PRKCA, ADGRE5, IL4R, AKAP12, KAT6A, CSRP2, MARCHF3, PLXDC1, DST, PLXND1, VCL, NOTCH4, FAM167B, PDIA5, RPS3A, AKNA, RUNX3, DACH1, MCTP1, CACNA2D1, PDE7A, RHOH, FNBP1, CDC14B, RPL32, ALOX5AP, PCSK5, CMTM8, HEG1, TPPP3, LAPTM4B, TRIO, STARD8, CRYBG1, SEPTIN7, DDIT3, SEMA6A, FKBP5, NDST1, FBLN5, VWA1, TMEM88, LBH, MTSS1, ADGRF5, RPS27A, CREB5, MAPK10, LTBP4, ZFP36, MEF2A, GUCY1A1, ID1, CD59, CORO1A, C11orf96, DEFB1, MYO1D, CRIM1, LRATD1, MLKL, GCNT2, PRKCH, TACC1, ADIRF, ADM, KDR, TMTC1, MACROD2, PLCL1, PPP1R10, RPL6, CALM1, EMP3, ENPP2, SEMA6B, MYO1B, GRB10, SELENOW, RPL36AL, NRG3, LMBR1, FAU, TPM1, PIP5K1B, RALGAPA2, RTN4, THSD4, TAGLN2, IFITM2, HLA-DRB1, HECTD1, CSGALNACT1, MARCKSL1, FAM241A, PHLDA1, ISG20, TNFRSF4, DOCK4, ZBTB20, SLC6A6, SYNE2, NFASC, ACAP2, UNC5C, SERPING1, DSTN, EHD3, GNLY, ITGB1, MAP1B, ARHGAP26, BGN, LEPROTL1, RNF152, RCAN2, RAC2, IGFBP5, RBM6, PAPSS2, RPL12, FILIP1, CXCL2, FCHSD2, MAP2, HLA-DRB5, LOXL2, KLF6, CHCHD10, CD2, INPP4B, CA2, INTS6, PTPRK, RIN2, RPL29, FOXO1, CLDN5, KHDRBS3, CAVIN2, LGALS3BP, RPLP2, DNASE1L3, HIVEP3, LDLR, CLDN15, IL2RG, GIMAP8, CREBBP, DOK2, MT2A, HYAL2, TBC1D5, CLMN, HCST, UBA2, KCNMB4, ACKR3, ZEB2, MT1E, PLD1, DOCK6, SCARB1, LPAR6, MACF1, SPSB1, C1QC, RBP7, FCN3, USP13, PRX, FAM107A, EXOC4, ARL15, HIBCH, HSPA1A, LARGE1, ESAM, COL1A1, FOXC2, FKBP1A, GATAD2B, DNAJC1, GSTP1, RPL28, ID3, TGFBR2, IKZF1, DMD, DNAJA1, MCAM, PHF20, IVNS1ABP, NFIB, SOX18, CCNH, NKG7, A2M, SHROOM4, ZBTB16, FBXL7, SOX17, CDH5, KANK2, FYN, NFKBIZ, CD48, JAM2, ASH1L, CAVIN3, SORT1, ACSL3, SSH1, FCER1G, RAPGEF1, HSPB1, PKP4, BIRC6, TCF4, UNC5B, BHLHE40, SLC44A1, PDGFD, RPS18, PEBP1, DOCK9, KIAA1671, RPL37, CBLB, PTEN, PHLDA3, SERPINB9, HCFC1R1, PARD3, SFMBT2, RPS29, ESM1, LHFPL6, PTK2, COL3A1, ST6GALNAC3, COX6C, RAPGEF3, BCL2, MAP3K20, ANXA2, ISYNA1, RAB12, NTN4, IFI27, LPP, SPOCK2, SLC14A1, ZNFX1, BMPR2, KIF26B, SPRY4, MYO1C, TBCD, RGS2, CA4, RIGI, GJC1, C1QA, SAMSN1, PTPRB, ARHGAP15, MYL12B, ATF3, CYGB, NOTCH3, FGL2, FMNL2, DEPP1, ELN, DNAJB6, NCOA2, EXOC6B, SULF2, GSN, MARK3, JMJD1C, PLXDC2, FOXP1, AFF4, RERG, PLEKHG1, DAB2, ARID1B, PARM1, RORA, AKAP13, MMP14, SEMA5A, GSE1, TNS3, PPP1R16B, APBB2, SIK2, FRMD4A, EFCAB14, TAGLN, CFAP20, PNISR, ID4, CAVIN1, EMID1, LCP1, PTPN13, CRISPLD2, ARIH1, SERPINE1, SLC2A9, ANTXR1, CCL4L2, ICAM1, HSP90AA1, DNAJB1, ARC, EGR1, RPS6KA2, PITPNC1, CDK2AP1, SMAP2, PTP4A3, ARHGAP42, GIMAP1, NFIA, LGALS3, UPP1, S1PR3, RPL36A, IRF1, YWHAG, GATA5, GUK1, ACTA2, CD44, CDC42SE2, INPP1, CXCL12, HSPA6, EHD4, PLLP, ARHGAP44, EDNRB, SOS2, MFGE8, SPARCL1, PHACTR4, FLT1, YWHAH, TM4SF1, GZMA, PRKAR2A, C1QB, SVIL, TGFBR3, CCDC102B, COX4I2, COL15A1, ECSCR, SOD3, VASH1, TSPO, KIAA1217, ABHD3, RGS1, PALMD, DLC1, PPP1R14A, LZTS1, ZNF83, ITPRID2, ACE, CD53, TAF15, FRMD4B, LRCH1, CCND3, PLK2, SNED1, GADD45B, LNX1, SOX4, TFPI2, CALCRL, APLP2, HEYL, RPL39, RPL11, TMOD1, HLA-DQA1, ZNF638, RASD1, NENF, MEIS2, LIMS2, CD74, RPL30, GJA1, CAV1, GZMK, SEPTIN11, RPS14, DPYSL3, STAT4, FARP1, SSUH2, PNP, NR2F2, CEBPB, SLC2A3, MCF2L, RPS15A, CD81, TRAK1, IL6ST, CAPG, LIMS1, EMCN, IL7R, YME1L1, ACTN1, APOC1, HERC1, TRA2B, CST3, TSPAN9, PLCB1, SLC8A1, SEMA3G, SOCS1, LXN, TNRC6B, OAZ2, ATP10A, NDRG1, FABP5, RABGAP1L, TBL1X, LAPTM5, FAM162B, SPAG9, SH3D19, CST7, MT1A, MGP, PPFIBP1, ACTG1, NID1, UBA52, HSPH1, MECP2, RIMKLB, BTBD7, CSRP1, ARHGAP18, BEX5, MGLL, TMEM98, HSPD1, RASAL2, DAAM2, CDKAL1, KLF2, ARHGEF7, ZBTB46, FABP4, MECOM, RPS10, SKAP1, SLC4A7, CCN1, DGKD, CD247, TANC2, SARAF, OLFML2A, EML1, RRAS, RPSA, SH3BGRL3, LAMC1, PIK3C2A, EPB41L4A, ANKRD44, RPS3, SYTL3, RPS24, MCU, PLS3, RGS5, NQO1, RPS13, PPARG, MSI2, STAG1, HIGD1B, SLCO3A1, SLCO2A1, ITM2C, TINAGL1, HLA-E, NES, IL13RA2, SENP6, NOP58, MLEC, PTGES3, TNS1, RPS2, SMAD6, RASA1, CNST, RPS16, MCC, MTHFD2, RPL7, NRP1, EFNB2, MRPL33, IER5, DHRS3, UTRN, IGFBP3, CRHBP, C2CD4B, GNAQ, LAMB1, EMP1, NRXN3, VIM, TPRKB, FRZB, CAMK2N1, RPS27, GNA14, ITPR3, PALLD, DOCK10, JUP, KCNQ3, SASH1, PRKX, GPC6, EBF1, TBC1D8, RPS15, IFITM1, CLU, COL6A1, TPCN1, SLC7A5, NHSL1, CSTB, LAP3, MYO9A, SYT11, ITGA6, S100A6, ADAM15, AIF1L, PLPP3, PLN, ATP2B4, PDE2A, SNAP23, ANO6, CCND1, CPEB4, DGKE, ATP13A3, NUCB2, RAB5A, TEK, PIAS1, ATRX, TMSB10, KCNIP4, F2RL3, SLC45A4, PRKCE, CDKN1C, PMEPA1, RGS16, AKT3, ZEB1, HIF3A, STC2, ABI3BP, COL4A2, RPL26, RPL21, RAPGEF4, DOK6, CHRM3, BPTF, AGTR1, CPE, CD69, PLAC9, SPRY1, KCNAB1, RPL18, RPL10A, PRKD1, STC1, RARB, IGFBP7, FTH1, ACAP1, MED13L, TMCC3, EIF4G3, PGM2L1, KLF7, TPM2, SEMA3F, CDC42EP4, PPA1, CD151, PHLPP1, RAMP2, MYCT1, ITK, GNS, GABRD, ADCY4, PDS5B, RPL14, PTPRE, NF1, PECAM1, MAGI1, TNFRSF10D, APOLD1, RPL13A, RND3, DLL4, CD36, RERE, PKN3, CREM, PELI1, KALRN, RPS5, RBMS2
Column: jitc-13-1-s004.xlsx-EC-gene_id

Genes (1115): TRA2B, JUN, TIPE1, RPL6, SLCO2A1, SEMA3F, DAAM2, PTK2, GAS6, LPP, ZFP36L2, CDH6, KANSL1, BTG1, MT-CO3, RHOU, PRKCA, FLT1, RPL35, NR4A1, GALNT18, SEMA5A, RPL21, CDKN1A, ANKRD44, PARP8, APLP2, TGFBR3, COXFA4L2, GSE1, CD3E, ATP10A, CD44, YES1, RPS2, SEMA6B, TMEM98, KLF12, PDGFD, PLCE1, KLF4, PTPRK, PLVAP, DEFB1, ICAM2, RPSA, RPS20, MYLK, NHSL1, RIN2, PGM2L1, COL6A1, SOST, SBNO2, DDIT3, ZNF638, HIBCH, NRGN, SERPINB9, PDE3A, FGFR1, RALGAPA2, ADAM15, GNA14, BHLHE40, ARHGAP15, ADGRF5, PDS5B, MT-ND4, ESM1, NKG7, IL2RG, ID1, XPR1, RPL26, ZBTB20, CAV1, GNS, ARHGAP31, PIAS1, IGFBP7, RNF152, PTPRC, RPS15A, RAMP2, NCOA7, RTN4, ZFP36, CD81, CLMN, NCOA2, GUCY1B1, KCNQ1, FRMD4B, RASAL2, LIMCH1, CD99, CPE, DNAJB1, LHFPL6, RGCC, PARD3B, SH3RF3, KPNA2, CREB5, TMCC3, LTB, RPS27A, ADGRA2, HCST, COL18A1, ZC3HAV1, WAC, NRP1, RAB12, SAMSN1, MYO1D, DNASE1L3, EZR, DOK2, SLC2A3, TAGLN, INPP4B, RIMKLB, FBXO11, UNC5C, CD48, COL4A1, SPARC, ITM2C, AOPEP, MYO10, INTS6, LDLRAD4, CITED2, COL6A2, RPLP1, THBS1, GNLY, ADAMTS1, S1PR3, LTBP4, PALD1, TNFRSF10D, CSPG4, CYGB, RPL31, NBEAL1, ARC, FILIP1, HSPA6, TANC2, GATAD2B, IL1R1, CRHBP, TMOD1, PDE2A, ATXN1, NRP2, HERC1, MMP2, ASAP1, FNBP1, LITAF, SH3BGRL3, GPBP1, MYL12A, MAP1B, CSRP2, PELI1, MT1M, RGS1, LARGE1, CTNNAL1, GCNT2, WWOX, TSC22D2, HSPG2, RBMS1, PLCB1, ISG20, CYBA, ARHGAP18, SLC25A37, BGN, SLC44A1, ATP2B4, MLKL, AHNAK, GATA5, ST6GALNAC3, CAVIN1, INHBB, VPS13B, RPL13A, RFX3, TMEM88, CACNA2D1, CCN1, MLEC, ITGA9, MAGI1, CRIP2, BEX5, CMTM8, RPL19, ADCY4, SAT1, RBMS3, RPL7A, RPS16, PECAM1, CA4, GPHN, RPL9, CCND3, NOSTRIN, ARHGAP42, ZNF704, SLC4A7, BAZ2B, ZBTB35, CRIM1, PARM1, SERPINE2, SUSD6, ZNF366, MT-CYB, PLK2, EEF1B2, HSPD1, AFF4, P4HA1, YAP1, STAT4, LMBR1, MYL9, RPL39, BRI3, MACF1, HTRA1, FAT1, MSI2, NFKBIZ, ZEB1, PHLPP1, SLC45A4, SLC7A5, TSPAN2, SYT11, DSTN, DAB2, SSH1, CHST11, HMBOX1, SYNPO, FRMD3, NCOA3, SOD3, RAPGEF3, MGP, GPC6, FCHSD2, ARHGAP26, GCH1, RPL34, DHRS3, CHRM3, RERG, RPLP2, TBC1D20, HECTD1, TBC1D8, PITPNC1, C2CD4B, STC2, PXDN, PHACTR4, ANKS1B, STMN1, FNDC3B, MEIS1, STC1, PLD1, RPS15, CEP350, MAGI2, RABGAP1L, AKNA, SNED1, MCAM, RBP7, EBF1, SERPINE1, MYO1C, RPS25, PPP1R10, PRR16, ST6GAL1, HEG1, CDC42EP4, SETD2, JDP2, MARCKSL1, ASS1, CYTIP, SOX18, IL7R, KCNE4, PAN3, COL4A2, ZBTB16, C1QB, RPL14, CELF2, EIF4G3, CCDC85B, CALM1, SOX17, GSN, COL3A1, MT2A, MCTP1, RPS5, OAZ2, SYTL3, RPS13, IFITM2, GPSM3, SLCO3A1, BIRC6, FCN3, SHROOM4, ANTXR1, RASA1, CRISPLD2, LNX1, FLNB, DYRK1A, CDC42EP3, TMSB10, RAB5A, S100A4, ECSCR, HSPA1A, NOP58, WSB1, SNAP23, LIFR, TBC1D15, ELMO1, TCP1, LAPTM5, KCNQ3, PRKCE, ZNF331, CREBBP, RPL32, BCL2, RERE, TCF4, PMP22, RPL35A, YWHAH, DUSP6, BAG3, SLC48A1, SPARCL1, CREM, BCAM, ARHGEF7, IL6ST, HLA-E, PAPSS2, GNAQ, SERPINB1, TMTC1, DPYD, FHIT, RGL1, RPL11, TCF21, NFKB1, ANKRD33B, AP1S2, CPEB4, MAP2, CST3, NQO1, CCND1, CSTB, ANO6, DOCK9, RPL38, TRAK1, CAVIN3, TNS3, MCC, RPS21, RPL27A, CD53, DPYSL3, MT-CO1, NFASC, MT1E, JMJD1C, RPL36A, GJA5, GIMAP1, RPL10A, ADIRF, DNM3, CDKN1C, EFNB1, TMEM51, TXNIP, TBCD, SPRY4, FKBP5, AFMID, FOXP1, KDR, S100A6, MRPL18, RNASET2, RAMP3, IFITM3, HSPA1B, ADGRL4, RAPGEF2, COL21A1, APLNR, HIF3A, SKAP1, PHF20, MAP3K20, CRIP1, TBC1D5, CD248, BCAS3, DEPP1, CTNNB1, RPS8, SOS1, RIPOR2, RPS24, PBX1, CHST15, DOCK6, ITGA8, ADAMTS4, ICAM1, TMEM94, ARHGEF12, CAVIN2, LAMC1, ATRX, S100A11, LAPTM4B, SARAF, ZFAND2A, CACNB2, CRYBG1, PLXDC1, PLS3, RPS6KA2, ATP1A1, DGKE, UNC5B, GIMAP7, MGLL, KCNMB4, ADGRL2, C1QC, RAPGEF4, SIK2, ARL15, LAMB1, LIMS2, UPP1, IL33R, PPP2R5C, DOCK10, GAPDH, HIGD1B, ATF3, PTPRG, ERC1, IFI27, NRG3, ITGA1, ITK, SPOCK2, DIAPH2, NCOR2, IGFBP4, PPFIBP1, PBX4, PAWR, SULF1, KIF13A, SLC2A9, RBM6, CD74, CORO1A, AKAP12, RPS7, CD69, OLFML2A, CEBPB, PDE4D, APOC1, VWA1, FABP4, EDNRB, COX4I2, TPM2, TIAM1, CD2, TCF7L2, PKP4, PHLDA3, NDRG1, RPL36AL, AJAP1, PDK4, IRAG1, PTMS, TAMALIN, MAP4, BMPR2, ACSL3, SH3BP5, KCNE3, PGF, PI16, JAG1, NF1, FRZB, CD3D, MYH11, CSRP1, PMEPA1, FTL, FTH1, RASD1, ITGA7, ITGA6, MEIS2, SPIDR, F2R, TRIO, MT-CO2, SVIL, MTSS1, NID1, B4GALT1, ANO2, BTG2, MARK3, RNASE1, PPA1, EPB41L4A, SERPING1, KLF2, FCER1G, APOL6, IER5, RPS18, ZNFX1, HIPK2, KAT6A, TSC22D1, PLN, GADD45B, HCFC1R1, LOXL2, MAF, CALD1, CD36, ID3, MT-ATP6, EMID1, SORBS1, APOE, CLU, ANKS1A, HSP90AA1, THSD4, ESAM, SOX4, CD37, LTC4S, FBXL7, USP13, TNFSF10, ARB2A, EGR1, EMP1, DGKD, ACTB, UBA2, KLRB1, ABI3BP, MT-ND2, METRNL, AREG, VEGFC, FGL2, RARRES2, STK17A, AIF1L, HIVEP3, ANXA1, CALM2, VASN, TFPI, RGS2, LIMS1, SORT1, RPS23, SIPA1L2, SOCS1, RPS12, PLPP3, RGS5, VWF, PTH1R, BST2, APOLD1, DOCK1, CCDC102B, MMP14, AKT3, NFIA, TSPAN7, FARP1, KIAA1671, LPAR6, PTPN1, LXN, PRKX, ARHGEF17, PLLP, CD46, PNISR, LBH, PTGES3, MYO1E, MARCKS, PDE7A, HSPE1, ARID1B, STK17B, RAC2, CSGALNACT1, FBLN2, TNRC6B, PPARG, TSPAN9, SLC6A6, SPRY1, IGFBP3, IRAK3, AGTR1, CCL5, PRX, LDLR, MYO1B, COL15A1, PALMD, RPL5, C11orf96, ARHGAP44, ISYNA1, IKZF1, CHD9, RNF115, SULF2, COL25A1, SYNE1, RPS10, GNG2, UACA, UCP2, DEPTOR, NES, STK38L, ACAP1, NOTCH4, YME1L1, TUBA1A, FUT8, HLA-DPB1, ZSWIM6, TBL1X, CPEB3, PNP, FKBP1A, CCL4, RUNX3, NRXN3, GJA1, LAP3, MYO9A, SOS2, PTPRB, LAMA4, MBP, SPTBN1, AFF1, ZEB2, SMAD6, TPCN1, TPT1, PEBP1, ARIH1, RPL29, RND3, PUM1, HSPA12B, CXCL12, KCTD12, TANC1, TBL1XR1, DLC1, RAPGEF1, MFGE8, PLEKHG1, FMNL2, ETS2, RPL37, RPL10, ELN, KIF26B, PLCL1, DNAJB6, INPP1, MRPL33, SPAG9, LDB2, LGALS3BP, NUFIP2, RPS19, RHOH, IMMP2L, RPL7, ACTA2, DNAJA4, PIK3C2A, MCU, KLF7, HES4, EMP3, F2RL3, APBB2, ATP2A3, ATP1B3, TFPI2, TCIM, RPS6KA3, C1QA, NENF, CD109, PDE10A, TM6SF1, ATP13A3, JAG2, SYNE2, ID4, EHD3, CDKAL1, GRB10, MBD5, FAU, ENPP2, AR, SRP14, F8, FAM167B, KCNIP4, GSTP1, UBR1, CAMK2N1, FOXO1, MTHFD2, NETO2, CCNH, RPS3A, WARS1, AQP1, TP53I11, SPSB1, CHCHD10, DLL4, CXCL2, CD52, VCL, DMD, NOTCH3, RASGRF2, TUBA4A, MECOM, ASH1L, FAM107A, YWHAG, KLF6, ZNF83, PIP5K1B, HEY1, KHDRBS3, TINAGL1, EFCAB14, PTPN13, PTPRM, LGALS3, EML1, CFAP20, CAPG, VASH1, CCL2, NHERF2, ITPR3, KANK2, ACAP2, DNAJB4, DACH1, GABRD, BPTF, HYAL2, EFNB2, PDIA5, RPL30, A2M, IGFBP2, ABHD3, ARL4C, SYNPO2, ADM, DNAJC1, NIBAN1, SELENBP1, S100A10, RIGI, STAG1, CD59, HLA-DRB5, PLXND1, RPS14, FYN, PCSK5, IL4R, FSTL1, DOK6, KALRN, PRKAR2A, AXL, MCF2L, STK4, HEYL, ACTN1, LMCD1, RCAN2, EVL, ARHGEF3, RGS16, MT1A, RPS27, ATP8B1, PTEN, MECP2, PDE8A, DIPK2B, SRGN, CDC42SE2, VIM, MYCT1, FN1, MAPK10, RGS3, TBX2, PRKG1, CCL3, ACTG1, ATXN2, ADGRE5, CD93, GIMAP8, TGFBR2, DST, SENP6, CST7, FBLN5, TSPAN5, THY1, RGL3, PLAC9, JAM2, GZMA, ITGB2, CLDN15, TIMP3, LCK, KIAA1217, ANO1, ANGPT2, JUP, IL13RA2, PREX2, C1orf115, RRAS, PPP1R14A, SUN1, PRKD1, NFIB, KLHL23, CALCRL, PALLD, THSD7A, PPIA, RBMS2, IFITM1, PLAT, IGFBP5, NAV2, GZMK, NDEL1, TNS1, CA2, PARD3, SELENOW, SASH1, PLXNA2, ABL2, ZDHHC14, STARD13, CADPS2, EXT1, TM4SF1, CCDC3, EPS15L1, NKTR, TBX3, MACROD2, DOCK4, ITGB1, CDK2AP1, LEPROTL1, AKAP13, DUSP2, ITGA5, CBLB, HSPH1, SGK1, PTPRE, NUCB2, FOXC2, PPP1R14B, EVA1C, LSP1, PRSS23, ACKR3, FSCN1, ADAMTS6, PML, GUK1, RILPL2, LGALS1, FAF1, LRMDA, NAV3, MEF2A, PRKCH, NDST1, PPP6R3, ARHGAP10, RPS4Y1, CLDN5, GLUL, ACE, PEAK1, TCF7L1, COX6C, TNFRSF4, SCARB1, RGS10, ABR, TPPP3, CNST, RORA, ABLIM1, GJA4, PPP1R16B, COL1A1, LRATD1, PDGFRB, LRCH1, GBP4, ARRDC2, VGLL4, TCEAL9, NTN4, SFMBT2, CDC14B, SLC14A1, MYL12B, GUCY1A1, PIP4K2A, TSPO, RPS4X, EHD4, FRMD4A, NT5DC2, GJC1, MDK, FAM241A, SPRED2, INSR, UTRN, CACNA1C, IL1RAPL1, RPL41, PLXDC2, EPS8, RPL22, MED13L, COL1A2, SMAP2, TPM1, IVNS1ABP, UBR2, RPS3, MT-ND1, SRGAP2, HLA-DQA1, CPM, LZTS1, ITPRID2, EFNA1, SMTN, HECW2, TEK, ENPEP, HSPB1, RPL28, RNF38, SLA, DNAJA1, TYROBP, AGRN, SLC8A1, RPL18A, TXN, EMCN, GPR183, PHLDA1, CCL4L2, IRF1, SORBS2, SH3D19, ANGPTL2, SEMA6A, CEACAM1, RPS29, PTP4A3, OCIAD2, ALOX5AP, CD151, ANXA2, TIMP1, NR2F2, SOX5, ZBTB46, IGF1R, FAM162B, EFHD1, PKN3, TNFAIP3, BTBD7, RARB, HMGB2, G0S2, NXN, EXOC4, UBA52, CD7, SLIT3, STARD8, RPL18, EXOC6B, FABP5, CERS6, KCNAB1, RPL12, ADCY3, CDH5, TAGLN2, KCNN3, HLA-DRB1, RPS6, TAF15, TNFAIP8, SEMA3G, RPL13, LCP1, GEM, EEPD1, SSUH2, ANKRD17, ZFHX3, CD247, TACC1, CXCR4, SBF2, TPRKB
Column: jitc-13-1-s004.xlsx-EC-symbol

Genes (1615): SLC43A2, NR4A1, TRAK1, GSN, NEDD9, KIF13B, DYNC1H1, FAM3B, SLC6A8, ABLIM3, BHMT2, SOCS3, C3, TANC1, HLA-DQA1, NDUFB9, CTSH, LHFPL6, ACSL4, NCOA1, DSG2, TNS3, KAZN, ADSS1, ADIPOR2, IL32, DNAJB9, ARID2, RPL10, CKB, LIMS1, IL6R, SERPINA1, HSD11B2, GSTA2, C1S, COL18A1, GOLGB1, CALD1, SIM1, RBKS, SLC7A8, ARHGAP5, PTPMT1, MYC, CD82, SDK1, CCND1, TRIB1, ENPP3, PITPNC1, ERRFI1, HUWE1, ERLN, TBC1D5, RHOB, ID1, CLDN7, SMIM24, DIAPH2, USP34, ZNF292, FKBP5, NUAK2, MAML3, UBE2K, SLC16A7, CENPU, TWSG1, MVP, CDK1, APOE, CCS, PCNX1, ZSWIM6, KCNJ16, MAGI2, ANKRD9, PKM, EBP, IFI27L2, KIAA0232, AP2A2, DERL1, GDF15, ADD3, QKI, COX7A2, HLA-DPB1, EPCAM, LUZP2, RGL3, TACC1, ATP5MK, MPPED2, ABHD3, IER2, TPSB2, HACD3, TUBA1A, SNX9, DUSP15, P3H2, FAF1, KLF6, ALAS1, HOXD8, IVNS1ABP, CNDP2, PGRMC1, MIOX, PPP1R14B, UQCRC1, MAP4, MIF, TMEM98, CREB5, KIAA1191, KCNJ1, NOX4, APOC1, CLIP1, NFKBIA, SLC6A18, CEBPB, GPX4, ARRDC2, GBF1, CAPG, AHCYL1, KCNIP4, GAS6, CDC42BPB, ATP6V0B, TNFSF9, CLCNKB, AK4, PDZD2, MCM3, TIMP1, PATJ, MAOA, HNRNPC, CCL2, RC3H1, GNG12, COA3, LAMB1, HLA-DRB5, CARHSP1, GPER1, MGP, PDE7A, RABGAP1L, RAP1GAP, FOXO3, PPP6R2, LGI4, TCF12, RPL28, NNMT, NDRG1, GMPR, TSC22D3, SGK1, PTPRG, GOT1, FBXL5, CLEC18A, GLDC, COX6B1, LIMCH1, TMPRSS2, APLP2, ST6GAL1, SLC60A1, ZFHX3, DOK5, MAN1A1, RAPGEF2, HLA-DPA1, DUSP9, CD55, GPC6, PDK4, UBE2G1, MTHFS, SNTB1, RALBP1, AOC1, BACE2, RGS5, JMJD1C, MON2, RNPC3, TLN2, RERG, HSPE1, RPL36A, BICDL1, FRZB, MAPKAP1, SLC17A3, SMYD3, ATXN2, ATP5MC1, NUPR2, TRPM3, TCN2, LARP4B, CCL5, TNRC6B, TMSB4X, DENND1A, RANBP1, CDKN1A, PLP2, PRDM16, GBA3, CST3, SAC3D1, FGF9, RPS19, MPRIP, PIP5K1A, GCHFR, ANK3, GNG11, CDH16, TMEM61, RAB3IP, PTTG1, ACTG1, COX6C, RREB1, TMEM117, NKG7, ELF1, IMPA2, PACS1, MAST4, PXK, SSR4, AGRN, NEDD4L, RAB11FIP3, SLC17A1, CTSD, TMEM245, ADGRF5, MAP3K5, GABARAPL1, EGR1, GPATCH8, ATP5MJ, PTPRM, THY1, BBX, ERBB2, GADD45B, FRMD3, LDLRAD4, UBE2D2, CLTRN, VPS13B, KRT8, SERPINF2, TMEM54, RPS3, ATP5F1E, EPB41L3, ECHDC2, PDS5A, IFITM3, SPAG9, LPP, WNK4, CAPS, PDLIM5, ZHX2, C1R, EPHX1, AEBP1, DNASE1, TMEM91, TNFSF12, WWOX, ZNF638, KLF2, ABCA5, REG1A, WFDC2, CLEC16A, HLA-E, INPP5J, NAPSA, NET1, NFIB, TMSB10, SRGN, TCF19, ZBTB20, CUX1, SRPK2, TRAPPC9, HLA-C, RBP4, FREM1, ASRGL1, CCND3, FXYD2, EYA3, DMXL1, ARL15, IGFBP3, RAD51B, RBBP8, MYH9, FSTL1, CHD2, ATP6V1A, PTBP3, PAQR4, KLF5, ZFP36, PLEKHB2, MLLT6, CKLF, NDUFB11, GLIS3, CLDN4, CD9, SHANK2, SLC25A4, NAT8, SNX29, DYRK1A, GYPC, RDX, CRIM1, DOCK1, PAWR, PRKCE, GATA2, LHX1, PHGDH, LGMN, GCNT2, PACSIN2, PPARA, SORBS2, HAO2, PKD2, CDK13, EPOR, ABCC4, PCYOX1, MZT2A, TUBA1B, AKR7A2, SMARCC1, OSBPL10, DDIT3, MYOCOS, CCN1, NR3C2, GPAT3, ATP6V0A4, FHL1, STK3, PDE8A, TRIM44, PROSER2, TBC1D4, SCMH1, PARD3, SLC6A13, GIGYF2, HSPB8, GOLGA4, TBL1XR1, KLHL3, TSPAN7, FAM107A, MTR, GPX3, CLDN10, TNFRSF12A, ATF6, ANXA1, THSD7A, SLC25A25, NFAT5, NNT, MED13L, JUN, ARFGEF1, ABLIM1, BAZ2B, TACSTD2, HIF1A, TFAP2A, PHLDA3, SLC16A12, KHK, EPB41, PDLIM1, IGFBP5, NFE2L2, MGLL, CPM, CMBL, TMEM72, MITF, ARHGEF3, GATM, TBC1D9, DNAAF9, SCN2A, CELF1, TPI1, DEFB1, CHPF, CACNB2, FEN1, ADGRF1, ASS1, ZNF44, IER3, PLEKHA6, IFITM2, MT1G, GRB7, CA9, MEF2A, MCAM, SHROOM3, KANK1, PRRC2C, PPIA, NDRG2, ASAP2, OVOL1, ALDOA, ITGA6, DIXDC1, ERC1, SLC44A2, ACTA2, NRXN3, FOXI1, HES1, PGAM1, UGT2B7, THRB, ECH1, TUBA1C, SETD5, LGALS2, WDFY3, HAAO, HIP1, TOP6BL, H1-10, CALB1, NAMPT, PDZK1IP1, ZNF395, RAN, FOXO1, YIF1A, IGFBP4, GSTA1, MYO9A, ATP5PD, CCNY, RPS27, KRT18, MINDY2, SLC47A1, UBE2E2, SLC20A1, ATP6AP1, GAPDH, TSC22D1, PTH1R, BNC2, WDFY2, STAG1, GJA4, HSP90AA1, SLMAP, CLDN3, MBD5, NME4, PPP2R3A, GAB1, RERE, RPL11, ANXA4, SLC25A29, ACTN4, CDK14, DCDC2, CENPK, ISCU, PRKAG2, ELF3, PAFAH1B1, GRHL2, ARID5B, IGF1R, PLEKHA7, SHLD2, SLC8A1, OSBPL3, GPI, SLC4A1, GPHN, PAN3, ENO1, PUM1, TMEM101, ERMP1, ARHGEF28, COX5B, ARHGAP18, MOB1B, GSTM3, ZWINT, RNF150, IMMP2L, ATF3, CPT1A, SLC2A9, CDR2, FBXO11, SMIM5, RASSF8, CARMIL1, ZNF503, SH3RF1, CYRIB, EEIG1, ZMYND8, HS6ST1, PLCXD2, CAV1, ACYP1, ELL2, H2AZ1, PCOLCE2, LAPTM4A, RTN4, TBC1D24, NR6A1, YAP1, FERMT2, IRF2BP2, GALNT17, GATAD2A, MCCD1, NRCAM, PDE10A, NT5C2, EFNA1, SLC25A39, SNRNP70, SOX6, LY6E, ZFR, APLN, TENM2, ATP1A1, METRNL, RNF213, IDI1, SKAP1, SH3BGRL3, ATP6V0A1, ACSM2B, NFIA, ASH1L, CSRP2, COBLL1, CXCL12, ZDHHC3, SCNN1B, USP2, CMIP, AMN, RHPN2, RAB25, DLG1, TBC1D1, GLUL, SARAF, ZBTB16, SIVA1, TRIO, PACRG, TNRC18, MBNL1, SERTAD1, ADIRF, BNIP3L, FNDC3B, AKAP13, SPARCL1, FXYD5, PHC2, COL6A1, KL, ALDH6A1, KIAA1217, PSD3, AUTS2, ALPL, RBM39, STAU1, ICAM1, COL4A1, SMDT1, ANKIB1, MAP4K3, TMT1A, CNNM2, MT1A, ANKRD28, SLC22A5, JCHAIN, TMED5, ENOSF1, MTUS1, LIPH, MME, FLNB, SLC19A2, ITGB8, GSTK1, BMPR2, B4GALNT3, AKR1C1, NR1H4, CD70, AKAP9, MIDN, DIP2B, MAP7, SLIT2, PCSK1N, FBLN7, CBFA2T2, IRF2BPL, EMX1, PLOD2, RBM33, ST14, CYB5A, PCCA, PTEN, FXYD4, CHP1, SLC4A9, SLC25A33, HPRT1, ARB2A, CTSF, TIMP3, SPIDR, TSPAN1, CDC42BPA, ABTB2, SLC4A4, FHOD3, TNS1, COL6A2, RASD1, UNC13C, MYO1E, KRT7, UBE2H, MAML2, ARHGAP24, VEGFA, BARX2, TRABD2B, ARHGAP26, ARHGDIB, ARRDC3, FDFT1, PPARGC1A, PLCL1, PLAAT4, CDT1, AK3, SERPINA5, BBLN, STRN3, ATP6V1C2, SULT1C2, LSM4, APOM, BPTF, SOS2, ACAP2, ABCC5, MSMO1, FHIT, PNISR, PIAS1, CYP2J2, UQCC5, ANGPT1, RETREG1, DHRS7, PPP2R2A, ARLN, PTTG1IP, ATF7IP2, WDR72, GOLM2, SPINK1, MACROD2, MIDEAS, LUC7L3, PUM2, BRD2, ATP1B1, ERBB4, HCFC1R1, IGF2R, CCDC198, PRSS22, MBNL2, C1QC, SH3BP4, PDE1A, SNX3, MT1E, HPCAL1, PEPD, SLC20A2, RACGAP1, SLC28A1, ERP27, UBE2S, CADPS2, MED13, CXCL1, OGA, H1-0, COX7A1, HLA-DRA, SCGN, MT1F, NR0B2, SENP6, HLA-DQB1, CAV2, GPBP1, RBM6, NLGN1, POGZ, AAK1, H1-2, SELENOP, RPL36, LPIN2, CXCR4, NCOA3, KTN1, TMEM176A, PLS3, COXFA4L2, PPP2R5A, ACAT1, TTC28, CTNNA1, PRODH2, NELL1, NIPBL, TMC4, IGFBP7, HPD, RPS2, SCIN, NCOA2, TYMS, TAGLN, EGFR, CDK2AP2, HIGD1A, PGK1, C19orf33, PIK3C2A, SMPDL3A, RNF19A, PRSS23, NHSL3, DEPP1, BLVRA, KCTD12, SLC6A3, KISS1R, CASZ1, ABL1, ACY3, FBXO34, MPC2, RPS26, LITAF, SASH1, EIF4G3, HILPDA, ERBIN, NOTCH3, FOSB, TAGLN2, BRAF, EXT1, CAMK2D, MRTFA, DUT, PAX8, RHCG, OXCT1, TSTD1, MYO6, MCU, MICOS10, ADGRG1, TMA7, HSPH1, COL23A1, TUBB, THEM4, JADE1, SMG1, DHTKD1, ATP6V1H, ARIH1, TRIM2, NPTX2, GRIA4, NRDC, FAM24B, EXOC4, MLXIPL, CA12, ASF1B, PARD3B, TPSAB1, RNF152, ZMYM2, ANKRD11, RPRD2, PRPS2, CLCNKA, FNIP2, DAB1, GPRC5A, ANKRD17, RUFY3, SUMF1, NPLOC4, NDUFA3, ARHGEF12, PGCKA1, CYP27A1, PPP1R21, BST2, LLGL2, DCXR, MYL9, CAB39, PAM, SORL1, DYNLT1, ACAA1, HINT1, BIRC6, PPP6R3, BCAR3, ACAA2, ELOVL7, TMEM171, EFNA5, COX8A, INSR, LGALS1, PDGFC, MRPL17, NUDT4, ANO10, GADD45G, AHCYL2, MFGE8, PXMP2, CES2, ISG20, COX6A1, METRN, FAM13A, GINS2, PGP, AFMID, PRKD1, SH3GLB2, AFF1, DNAJB4, CDKAL1, SLC5A10, WWC2, CLMN, SEZ6L2, GAMT, RALGPS1, LARP4, RPS20, MIA2, APP, TFDP2, GNAS, RPL18, MRPL23, LRP2, USP24, CAMK2N1, SLC3A1, GATAD2B, THSD4, PIK3C2G, NFIL3, TUBB4B, GAREM1, FRK, PPARG, NDUFS8, HMGCS1, CLIC4, DOC2A, SOD1, TBX2, FRMD4B, LARP1, MTSS1, SCNN1A, CLASP2, MT1H, LNX1, GGT1, LGALS3, SCPEP1, TBL1X, TGM2, AOPEP, NCOA7, SPP1, ITPR1, MYADM, TCF7L2, FABP1, TPRKB, CDA, HSF4, TYROBP, HHLA2, BCR, SYNE2, MACF1, PTHLH, NDUFB1, SOD3, WWC1, SELENBP1, PCLAF, STAT3, FBXL17, ALDH4A1, ASAP1, ATP5F1A, RAB11FIP1, PKHD1, RCAN2, EFCAB14, KIFC3, PTH2R, A2M, GLTP, MAGI3, HOXD10, C11orf96, VCL, SIPA1L3, ATP5ME, LAMP1, MAFF, TMEM51, AKAP12, ARHGAP6, PLAAT3, DTYMK, CXCL2, HP1BP3, MSI2, LRBA, CPEB3, SLC22A8, JAK1, DDIT4, CREBBP, HIPK2, DIRAS2, FBXO17, DPY19L2, GAL3ST1, BTG1, NR1D2, BCL2, CABP1, BBOX1, KITLG, PTK2, MRPL33, MKLN1, CLCN5, DIAPH1, ID3, EPB41L5, SLC7A7, RPL12, TPM2, UQCRB, TLK1, C1orf54, CHCHD10, REV3L, ATOX1, SLC16A1, CD81, TMEM52B, TRIM8, TMEM106C, NCEH1, ANPEP, LDLR, HNMT, NEBL, OOEP, PDHB, COX5A, NF1, IGFBP6, SSH2, CACNB4, TRIP12, CLNK, TPCN1, ZFAND5, CGNL1, MPC1, ATP6V1G3, ANXA11, VASN, DDR1, CCDC12, RARRES2, CD2AP, ALDOC, COMMD4, MCM7, FAM110B, CYSTM1, CKS2, TMEM213, MLLT10, AHNAK, CPVL, BICC1, STMN1, RPLP0, LGR4, TEAD1, UQCRH, BGN, SBF2, TNFAIP6, TOP1, GRAMD2B, NUDT8, SPTBN1, SLC22A12, TFF3, GPRC5B, PBLD, TNFRSF14, DDX17, HSPA1B, PRKN, DSP, MYO10, HSPA5, PRKAA2, HECTD1, COG5, ACSM2A, HMGB1, CTTNBP2, TJP1, MYO1B, USP9X, DACH1, CPEB4, DPYS, IL6ST, SMG6, TSC22D4, CD46, ACSL3, PLLP, AGPAT3, BMPR1B, HELZ, CCNL1, LRRFIP1, RPS8, RPL5, DEPTOR, CKMT2, REXO2, C1QL1, TFCP2L1, COX7B, STK39, FXYD1, TPM1, AFDN, SVIL, OPHN1, ZCCHC7, PPFIBP1, MUC1, UBE2R2, COXFA4, PRELID1, MRPS25, MAPK10, PAQR5, PRDM2, EVI5, PLEKHA5, TSPAN12, ATP6AP2, GRB14, ADAMTSL1, TNRC6A, EMP3, GNLY, HLA-DRB1, DPM3, ARG2, TMEM37, RB1CC1, PTPRJ, PTGER3, CLU, PRLR, RRBP1, ITSN2, CAPN2, PIGR, CTDSPL, GNAQ, CA2, SMIM3, SPCS1, PLIN2, C16orf89, KNG1, FABP6, ITCH, CNN3, SUCLG2, SLTM, USP53, GADD45A, PIGQ, SAMD12, AKR1C3, PDE1C, KCNJ15, MICAL3, CLTC, CD52, DHFR, RPA3, PLAC9, DUSP23, ID2, SETD2, NPEPPS, HLA-A, BIRC3, IDH2, ATP6V1B1, RHBG, KMT2C, TMEM176B, FOXP1, SPTLC2, TM4SF18, CEBPD, GRIP1, LIMA1, FRAS1, CRIP1, E2F1, CD74, PRODH, GPX1, HMGN3, COL4A2, BLNK, ALPK2, NFIC, C1QB, SPEN, CLDN2, SLC15A4, RGCC, RBPMS, GSTP1, CLDN8, ZMIZ1, KRT19, PKP4, NDUFC1, ADD1, ATP5F1B, KDM2A, PTPN13, HOXB6, SLC12A3, CUL3, PPDPFL, SPPL3, DAG1, TAPBP, SPTAN1, MAL, FTCD, SOX4, MSRA, VGLL4, AIF1L, TINAGL1, CYP3A5, SRSF4, GNA11, FYN, MCM5, KANSL1, PDE4D, ADAM18, SYNE1, LSM5, TEX14, PLCB1, XPO1, EHBP1, DNM2, LUC7L, PTPN1, SAMD4A, GLYAT, EZR, CRYAB, NUP214, PLXDC2, SPTBN2, SPINK13, SLC16A9, ISOC2, HMOX1, TM9SF3, SNRPG, CDHR5, PTPN14, DMRT2, CELF2, HSF1, CNKSR3, NAALADL2, GLG1, DDAH1, PRR35, MPP7, RPL13, TUBG1, EFHD1, QTRT1, TBC1D14, SQLE, VIM, RPL15, WNK1, BCAM, ADK, TMEM178A, BAIAP2L1, GLS, ADAMTS16, TXNIP, MT3, RHOBTB3, ITM2C, EDN2, NICOL1, DDX5, UBE2T, PBX1, GATA3, PGF, JUP, IRS2, EXOSC7, ASAH1, PCSK6, FAM171A1, SLC45A4, NRIP1, ECRG4, MTDH, CENPX, PMEPA1, S100A4, PICALM, HLA-B, MDK, ESRRG, CCSER1, GSTO1, ITM2B, SLC37A4, PLCG2, RNF122, CYFIP2, TGFBR3, CYS1, PSAP, SETBP1, MTARC2, ITGA2, STX18, PCNA, LARGE1, TENT2, PTPRD, SGMS1, RPS3A, GCGR, PAH, FMNL2, DNPH1, FNBP1L, SUGCT, RPS15A, DENND4C, ATP6V0D2, UBR5, MZT2B, AFF4, SLC22A2, HOXD9, SLC29A4, KAT6A, CCL15, B4GALT5, DYNC2I1, PNCK, PNP, SIK3, S100A6, OGDHL, RPS14, HRH2, XPR1, SCNN1G, BTG2, CBR1, RPL8, ATRX, TNFSF10, NHS, MGAM, MRPL41, IFITM1, S100A2, ARL4D, TNIP1, SPARC, FNDC3A, NOL3, NCOR1, SPAG4, SGK2, EIF4H, ITSN1, MLF1, KDM6A, RNF212, LGALS4, CHD1, GGH, TMEM116, SELENOM, MAGI1, SREBF2, MARCKSL1, TRPS1, PLXNB1, GGA2, S100A1, RORA, EXOC6B, TPM4, SLC26A7, APBB2, MRC2, TK1, AQP1, FGD4, SLC25A5, CP, HSPA6, RNF186, MAL2, PNRC1, AFF3, KIF1B, SUSD1, ATXN1, WAC, SRRM2, SLC2A2, LRCH1, OSBPL9, MT2A, OXR1, DLG2, ATP6V1F, GRINA, PVALB, EMX2, STT3B, MACC1, CLASP1, RPS5, LAPTM5, RALGPS2, PRKCA, SERPING1, ARSD, KANSL1L, CENPM, TIMM8B, PAX2, LAPTM4B, WSB1, AGAP1, SMURF1, FABP7, SIPA1L1, TAOK3, RPL27A, SLC5A3, PDGFRB, ANGPTL4, FAT1, MYH10, FHIP1A, CBLB, RBM47, C12orf75, FAM151A, LRP1B, PLN, MYO1D, MAPK8, KLF10, CISH, MARK3, OSBPL8, HSBP1, AQP2, RPL18A, EPB41L1, ENPEP, VAV3, VPS13A, CRIP2, PSME4, NUDT1, SNRPB, KCNQ1, ITPR2, EHD2, BHLHE40, TM4SF5, HMGN2, CD24, SCAF11, DMKN, LATS2, SIK2, NFE2L1, BNIP3, LRRFIP2, RRAD, TRPM7, BEX1, INSIG1, RPS25, G0S2, KIAA1671, PDZK1, ARID4B, PRDX5, MXRA7, RNF10, UPP1, IGF2BP2, BTBD9, BAG3, FOS, HIPK3, DPEP1, TXN, ICA1, MECOM, FBXO21, ATP5IF1, BCAS3, CAMKMT, NOS1AP, AMFR, SEC31A, TP53I3, HMGCR, FOLR3, CMTM4, ZFAND3, BRD4, ALDOB, LOC107983987, GSE1, TBC1D8, KIF12, HMGCS2, TTC17, OGDH, ALDH1L1, MYL12B, VCAM1, NOVA1, MBP, ZNRF3, DSCAML1, KLK1, BTBD7, LIFR, FARP1, CUBN, PFN2, CHD9, TGFBI, ACSL1, ITGAV, IL18, THRAP3, UST, DNMBP, PRUNE2, ARID1B, SLC22A23, PRKG1, POLR2A, RIDA, AQP3, CDH1, SLC5A12, LRMDA, AGT, FGF13, AKR1B1, PFKP, SRP9, HIP1R, TOX3, DIP2C, VAMP8, PNKD, PHLDA1, RBM8A, ZHX3, NUMB, RPLP1, MUC20, RNF5, HEPACAM2, PHACTR4, DST, MICU1, CRYZ
Column: jitc-13-1-s004.xlsx-RCC-gene_id

Paper: PMC11748785 (part 3 of 6)
